Paper: PMC5315029 (part 1 of 2)
Gene lists read by software from the paper's tables and supplementary files (Rummagene). Names were converted to human gene symbols, whatever the organism studied; row order is not kept.

Column: MB-013-C6MB00701E-s002.xlsx-S1-Gene_names
Caption: Click here for additional data file
Genes (1767): AARS1 ABCD3 ABCE1 ABCF1 ABCF2 ABHD12 ABRACL ACAA1 ACAA2 ACAD9 ACADVL ACAT1 ACAT2 ACBD3 ACIN1 ACLY ACO2 ACOT2 ACOT7 ACOT9 ACSL3 ACSL4 ACTBL2 ACTG1 ACTL6A ACTN1 ACTN4 ACTR1A ACTR1B ACTR2 ACTR3 ADAM9 ADAR ADD1 ADH5 ADK ADPRS ADRM1 ADSL ADSS2 AFAP1 AFDN AGFG1 AGPS AGRN AHCY AHNAK AHNAK2 AHSA1 AIMP1 AIMP2 AK1 AK2 AK3 AK4 AKAP12 AKR1A1 AKR1B1 AKR7A2 AKT1 ALCAM ALDH18A1 ALDH1A3 ALDH1B1 ALDH7A1 ALDH9A1 ALDOA ALDOC ALYREF AMPD2 ANKFY1 ANKRD13A ANO6 ANP32A ANP32B ANP32E ANXA1 ANXA11 ANXA3 ANXA4 ANXA5 ANXA6 ANXA7 AP1B1 AP1G1 AP1M1 AP1S1 AP2A1 AP2A2 AP2B1 AP2M1 AP3B1 AP3D1 AP3M1 AP3S1 APEH APEX1 API5 APMAP APOL2 APP ARCN1 ARF4 ARF5 ARF6 ARFGAP1 ARHGAP1 ARHGAP17 ARHGAP18 ARHGAP29 ARHGDIA ARHGEF1 ARHGEF2 ARHGEF7 ARL1 ARL3 ARL6IP5 ARL8A ARPC1A ARPC1B ARPC2 ARPC3 ARPC4 ARPC5 ARPC5L ASAP2 ASNS ASPH ATAD3A ATIC ATL3 ATP13A1 ATP1A1 ATP1B1 ATP1B3 ATP2A2 ATP2B4 ATP5F1A ATP5F1B ATP5F1C ATP5F1D ATP5MG ATP5PB ATP5PD ATP5PF ATP5PO ATP6V0A1 ATP6V0D1 ATP6V1A ATP6V1B2 ATP6V1D ATP6V1E1 ATP6V1G1 ATP6V1H ATXN10 ATXN2 ATXN2L AXL B2M BAG2 BAG3 BANF1 BASP1 BAX BAZ1B BCAP29 BCAP31 BCAT1 BCL2L13 BCLAF1 BID BIN1 BLVRA BLVRB BSG BTF3 BTF3L4 BUB3 BYSL BZW1 C1QBP CAB39 CACYBP CAD CALD1 CALR CALU CAMK2D CAMK2G CAND1 CANX CAP1 CAPN1 CAPN2 CAPNS1 CAPRIN1 CAPZA1 CAPZA2 CAPZB CARM1 CARS1 CAST CAT CAV1 CAVIN1 CBR1 CBR3 CBX3 CBX5 CCAR1 CCAR2 CCDC124 CCDC22 CCDC47 CCDC9B CCT2 CCT3 CCT4 CCT5 CCT6A CCT7 CCT8 CD109 CD151 CD2AP CD44 CD59 CD63 CD81 CD82 CD9 CDC37 CDC42 CDC73 CDCP1 CDH2 CDK1 CDK2 CDK5RAP3 CDV3 CEP170 CERS2 CFL1 CFL2 CHCHD3 CHD4 CHMP4B CHORDC1 CHTOP CIAO2B CIRBP CISD1 CISD2 CKAP4 CKAP5 CLASP1 CLGN CLIC1 CLIC4 CLINT1 CLIP1 CLIP2 CLPTM1 CLPTM1L CLTA CLTC CMPK1 CNBP CNDP2 CNIH4 CNN2 CNN3 CNOT1 CNOT12 CNP CNPY2 COASY COL8A1 COLGALT1 COMT COPA COPB1 COPB2 COPE COPG1 COPS2 COPS3 COPS4 COPS7B COPS8 COPZ1 CORO1B CORO1C CORO2B COTL1 COX4I1 COX5A COX6B1 COX6C COXFA4 CPNE1 CPNE3 CPOX CPT1A CRK CRKL CROCC CRTAP CRYZ CS CSDE1 CSE1L CSK CSNK2A1 CSNK2A2 CSNK2B CSRP1 CSTB CTBP1 CTBP2 CTNNA1 CTNNB1 CTNND1 CTPS1 CTSA CTSB CTSC CTSD CTTN CUL1 CUL2 CUL3 CUL4A CUL4B CUTA CYB5B CYB5R3 CYC1 CYCS CYFIP1 CYP51A1 CYRIB DAB2 DAD1 DAP3 DARS2 DAZAP1 DBN1 DBNL DCBLD2 DCTN2 DCTN4 DDAH1 DDB1 DDOST DDRGK1 DDX1 DDX17 DDX21 DDX39B DDX42 DDX5 DDX6 DECR1 DEGS1 DEK DENR DHCR7 DHFR DHX15 DHX36 DHX9 DIAPH1 DKC1 DLD DLG1 DLST DNAJA1 DNAJA2 DNAJB1 DNAJB11 DNAJB12 DNAJC10 DNAJC13 DNAJC8 DNAJC9 DNM1L DNM2 DNMBP DNMT1 DNPEP DOCK7 DPM1 DPP3 DPP7 DPY30 DPYSL2 DPYSL3 DRAP1 DRG1 DSG2 DSP DST DSTN DTX3L DTYMK DUSP3 DUT DYNC1H1 DYNC1I2 DYNC1LI1 DYNC1LI2 DYNLL1 DYSF ECE1 ECH1 ECHDC1 ECHS1 ECI1 ECI2 ECPAS EDC4 EDF1 EEA1 EEF1B2 EEF1D EEF1G EEF2 EFHD2 EFTUD2 EGFR EHD1 EHD2 EHD4 EIF1 EIF2A EIF2AK2 EIF2S1 EIF2S2 EIF3A EIF3B EIF3D EIF3E EIF3F EIF3G EIF3H EIF3I EIF3L EIF3M EIF4A1 EIF4A2 EIF4A3 EIF4B EIF4E EIF4G1 EIF4G2 EIF4H EIF5 EIF5A EIF5B EIF6 ELAVL1 ELOB ELOC ELOVL1 EMC1 EMD ENAH ENDOD1 ENO1 ENO2 EPB41L2 EPB41L3 EPHA2 EPHX1 EPN1 EPRS1 EPS15L1 ERAP1 ERBIN ERGIC1 ERH ERLIN1 ERLIN2 ERO1A ERP29 ERP44 ESD ESYT1 ETF1 ETFA ETFB ETHE1 EWSR1 EXOC4 EXOC7 EZR F3 FABP5 FAF2 FAM120A FAM50A FARSA FARSB FASN FBLIM1 FDPS FEN1 FERMT2 FGF2 FH FHL2 FIP1L1 FIS1 FKBP10 FKBP15 FKBP1A FKBP2 FKBP3 FKBP4 FLII FLNA FLNB FLNC FLOT1 FLOT2 FMR1 FN1 FNTA FRMD6 FRYL FSCN1 FSTL1 FTH1 FUBP1 FUBP3 FUS FXR1 G3BP1 G3BP2 G6PD GAA GAK GALE GALNT2 GALNT7 GANAB GAPDH GART GATD3 GBA1 GBE1 GBF1 GBP1 GCN1 GDI1 GDI2 GET3 GFPT1 GGH GIGYF2 GIPC1 GJA1 GLB1 GLG1 GLIPR2 GLO1 GLOD4 GLRX3 GLTP GMFB GMPPA GMPS GNA11 GNA13 GNAI1 GNAI2 GNAI3 GNAQ GNAS GNB1 GNB2 GNG12 GNPDA1 GNPNAT1 GNS GOLGB1 GOLPH3 GOLT1B GORASP2 GOSR2 GOT1 GOT2 GPC1 GPD2 GPI GPS1 GRHPR GRPEL1 GRSF1 GSDME GSK3B GSN GSPT1 GSR GSTK1 GSTM3 GSTO1 GSTP1 GTF2I GUK1 GYS1 H1-10 H1-5 H3C1 H4C1 HACD3 HACL2 HADH HADHA HADHB HARS1 HDAC2 HDGF HDGFL2 HDLBP HEBP1 HEBP2 HECTD1 HELZ2 HERC4 HEXB HGS HIBADH HINT1 HINT2 HK1 HK2 HLA-A HLA-B HLA-C HLA-F HLA-G HM13 HMBS HMGA1 HMGA2 HMGB1 HMGB2 HMGB3 HMGN3 HMOX2 HNRNPA0 HNRNPA2B1 HNRNPA3 HNRNPAB HNRNPC HNRNPD HNRNPDL HNRNPF HNRNPH1 HNRNPH2 HNRNPH3 HNRNPK HNRNPL HNRNPLL HNRNPM HNRNPR HNRNPU HNRNPUL1 HNRNPUL2 HOOK3 HP1BP3 HPCAL1 HPRT1 HRAS HSD17B10 HSD17B12 HSD17B4 HSP90AA1 HSP90AB1 HSP90B1 HSPA1A HSPA4 HSPA5 HSPA8 HSPA9 HSPB1 HSPD1 HSPE1 HSPH1 HTRA1 HUWE1 HYOU1 IARS1 IARS2 IDE IDH1 IDH2 IDH3A IFI16 IFI35 IFIH1 IFIT1 IFIT2 IFIT3 IFIT5 IFITM3 IGF2BP2 IGF2BP3 IGF2R IGFBP7 IKBIP IKBKB ILF2 ILF3 ILK IMMT IMPA1 IMPDH2 INF2 IPO4 IPO5 IPO7 IPO9 IQGAP1 IQGAP3 IRF2BPL ISG15 ISG20 ITGA2 ITGA3 ITGA5 ITGAV ITGB1 ITGB5 ITPR3 ITPRIP JPT1 KANK2 KARS1 KATNAL2 KCMF1 KDSR KGD4 KHDRBS1 KHSRP KIF11 KIF23 KIF5B KIFBP KLC1 KPNA1 KPNA2 KPNA3 KPNA4 KPNB1 KRT18 KRT2 KTN1 LACTB LAMB1 LAMC1 LAMP1 LAMP2 LANCL1 LAP3 LARP1 LARS1 LASP1 LBR LDHA LDHB LEMD2 LEPROT LETM1 LGALS1 LGALS3 LGALS3BP LIMA1 LIMCH1 LIMS1 LIPA LMAN1 LMAN2 LMF2 LMNA LMNB1 LMNB2 LMO7 LNPEP LONP1 LOX LOXL2 LPCAT2 LPP LRP1 LRPAP1 LRPPRC LRRC47 LRRC59 LSM2 LSS LTA4H LUC7L2 LUZP1 LYPLA2 M6PR MACF1 MACROD1 MACROH2A1 MAGED2 MAGOH MAN2A1 MANF MAP1B MAP1S MAP2K1 MAP2K2 MAP4 MAP7D1 MAPK1 MAPRE1 MARCKS MAT2A MATR3 MAVS MBNL1 MBOAT7 MCFD2 MCM2 MCM4 MCM6 MCM7 MCTS1 MCU MDH1 MDH2 ME1 ME2 ME3 METAP1 METAP2 MGLL MGST1 MGST3 MIF MINPP1 MKI67 MLEC MME MMP14 MMS19 MOGS MOV10 MPRIP MPST MRC2 MRE11 MRPL1 MRPL24 MRPL39 MRPL4 MRPL44 MRPL49 MRPS27 MRPS31 MRPS34 MRPS9 MSH2 MSH6 MSN MT-ATP6 MT-CO2 MT2A MTAP MTCH2 MTDH MTHFD1 MTHFD1L MTHFD2 MTPN MTREX MTX2 MVP MX1 MX2 MYADM MYBBP1A MYDGF MYEF2 MYG1 MYH10 MYH14 MYH9 MYL6 MYL9 MYLK MYO18A MYO1C MYO1E MYO6 MYO9B MYOF NAA10 NAA15 NACA NAGK NANS NAP1L1 NAPA NARS1 NASP NAXE NCAPD2 NCAPG NCBP1 NCEH1 NCKAP1 NCLN NCSTN NDE1 NDRG1 NDUFA10 NDUFA8 NDUFA9 NDUFAB1 NDUFB10 NDUFB11 NDUFS1 NDUFS2 NDUFS3 NDUFS8 NDUFV1 NDUFV2 NEK7 NEXN NFKB2 NHERF1 NHERF2 NHLRC2 NIBAN1 NIBAN2 NIPSNAP1 NIT2 NME1 NMT1 NMT2 NNT NONO NOP56 NOP58 NPC2 NPEPPS NPLOC4 NPM1 NPTN NQO1 NRBP1 NRP1 NSDHL NSF NSFL1C NSUN2 NT5C2 NT5E NTMT1 NUCB1 NUCB2 NUCLEOLIN NUDC NUDCD1 NUDCD3 NUDT2 NUFIP2 NUMA1 NUP133 NUP155 NUP205 NUP62 NUP85 NUP93 OAS1 OAS2 OAS3 OAT OCIAD1 OGA OGDH OGFR OLA1 OPTN OSBP OSBPL3 OSBPL8 OSTC OSTF1 OTUB1 OXCT1 OXSR1 P3H1 P3H3 P3H4 P4HA1 P4HA2 P4HB PA2G4 PABPC1 PABPC4 PACSIN2 PAFAH1B1 PAFAH1B2 PAICS PAIP1 PAK2 PALLD PALM2AKAP2 PAPSS1 PAPSS2 PARK7 PARP1 PARP14 PARP4 PARP9 PARVA PAWR PBDC1 PCBP1 PCBP2 PCK2 PCMT1 PCNA PCYOX1 PDAP1 PDCD10 PDCD5 PDCD6 PDCD6IP PDHA1 PDHB PDIA3 PDIA4 PDIA6 PDLIM1 PDLIM4 PDLIM5 PDLIM7 PDP1 PDS5A PEA15 PEBP1 PELO PFAS PFDN2 PFDN5 PFKL PFKM PFKP PFN1 PFN2 PGAM1 PGD PGK1 PGLS PGM1 PGM2 PGM3 PGM5 PGRMC1 PGRMC2 PHB1 PHB2 PHF6 PHGDH PHLDA1 PHPT1 PI4K2A PICALM PIN1 PITPNB PITRM1 PKM PKN1 PLAA PLAT PLAUR PLCB3 PLEC PLIN3 PLOD1 PLOD2 PLOD3 PLRG1 PLS3 PLSCR1 PLXNB2 PML PMPCB PNN PNO1 PNP PNPT1 PODXL POFUT1 POGLUT3 POLDIP3 POLR2B POLR2H PON2 PPA1 PPA2 PPFIBP1 PPIA PPIB PPID PPIF PPIH PPM1G PPP1CA PPP1CB PPP1CC PPP1R12A PPP1R13L PPP1R14B PPP1R18 PPP1R7 PPP1R9B PPP2CA PPP2R1A PPP2R2A PPP3CA PPP4R1 PPP5C PPP6R3 PRCP PRDX1 PRDX2 PRDX3 PRDX4 PRDX5 PRDX6 PREP PRKAA1 PRKACA PRKAG1 PRKAR1A PRKAR2A PRKCSH PRKDC PRKRA PRMT1 PRMT5 PRPF19 PRPF4 PRPF40A PRPF8 PRPS1 PRPSAP1 PRRC1 PRRC2C PRXL2A PSAP PSAT1 PSIP1 PSMA1 PSMA2 PSMA3 PSMA4 PSMA5 PSMA6 PSMA7 PSMB1 PSMB2 PSMB3 PSMB4 PSMB5 PSMB6 PSMB7 PSMB8 PSMB9 PSMC1 PSMC2 PSMC3 PSMC4 PSMC5 PSMC6 PSMD1 PSMD10 PSMD11 PSMD12 PSMD13 PSMD14 PSMD2 PSMD3 PSMD4 PSMD6 PSMD7 PSMD8 PSMD9 PSME1 PSME2 PSME3 PSMG1 PSPC1 PTBP1 PTGES3 PTGR1 PTMA PTPA PTPN1 PTPN11 PTPN12 PTRH2 PTTG1IP PUF60 PURA PURB PVR PXDN PXN PYCR1 PYGB PYGL QKI RAB10 RAB11FIP5 RAB14 RAB18 RAB1A RAB1B RAB21 RAB23 RAB2A RAB35 RAB3B RAB3GAP1 RAB3GAP2 RAB5C RAB6A RAB7A RAB8A RACK1 RAD21 RAD23B RAE1 RAI14 RALA RALB RALY RAN RANBP1 RANBP2 RANGAP1 RAP1B RAP1GDS1 RAP2C RAPH1 RARS1 RASA1 RAVER1 RBBP4 RBBP7 RBM14 RBM25 RBM3 RBM39 RBM8A RBMS1 RCC1 RCC2 RCN1 RCN2 RDH11 RDX RECQL REEP5 RELA RER1 RETSAT RFC4 RHOA RHOG RIC8A RIGI RNH1 RNPEP RNPS1 RO60 RPA1 RPA3 RPL10 RPL10A RPL11 RPL12 RPL13 RPL13A RPL14 RPL15 RPL17 RPL18 RPL18A RPL19 RPL21 RPL22 RPL22L1 RPL23 RPL23A RPL24 RPL26L1 RPL27 RPL27A RPL28 RPL29 RPL3 RPL30 RPL31 RPL32 RPL35 RPL35A RPL36 RPL37A RPL38 RPL4 RPL5 RPL6 RPL7 RPL7A RPL8 RPL9 RPLP1 RPLP2 RPN1 RPN2 RPRD1B RPS10 RPS11 RPS12 RPS13 RPS14 RPS15 RPS15A RPS16 RPS18 RPS19 RPS2 RPS20 RPS21 RPS23 RPS24 RPS25 RPS27 RPS28 RPS29 RPS3 RPS3A RPS4X RPS5 RPS6 RPS7 RPS8 RPS9 RPSA RRAS RRAS2 RRBP1 RRM1 RRM2 RRP12 RSU1 RTCA RTCB RTN3 RTN4 RTRAF RUVBL1 RUVBL2 S100A10 S100A11 S100A13 S100A16 S100A6 SACM1L SAE1 SAFB SAMD9L SAMHD1 SAMM50 SAR1A SARNP SBDS SCAMP3 SCARB2 SCCPDH SCFD1 SCP2 SCRN1 SDCBP SDHA SDHB SEC11A SEC13 SEC14L2 SEC22B SEC23A SEC23B SEC23IP SEC24B SEC24C SEC24D SEC31A SEC61B SEC63 SEH1L SEMA7A SERBP1 SERPINB2 SERPINB6 SERPINE1 SERPINH1 SET SF1 SF3A1 SF3A3 SF3B1 SF3B2 SF3B3 SF3B6 SFPQ SFRP1 SFXN1 SFXN3 SGTA SH2D4A SH3BGRL SH3BGRL3 SH3GL1 SH3GLB1 SH3GLB2 SH3KBP1 SHC1 SHFL SHMT2 SKIC8 SKP1 SLC16A3 SLC1A5 SLC25A1 SLC25A10 SLC25A11 SLC25A12 SLC25A24 SLC25A3 SLC25A4 SLC25A5 SLC25A6 SLC29A1 SLC2A1 SLC35B2 SLC38A2 SLC3A2 SLC75A1 SLC7A5 SLFN5 SLIRP SLK SMAD3 SMARCA5 SMARCC1 SMARCC2 SMC1A SMC2 SMC3 SMC4 SMCHD1 SMS SMU1 SND1 SNRNP200 SNRNP70 SNRPA1 SNRPC SNRPD1 SNRPD2 SNRPD3 SNRPE SNRPF SNRPG SNX1 SNX12 SNX2 SNX3 SNX6 SOAT1 SOD2 SORBS3 SP100 SPAG9 SPART SPATS2L SPC24 SPCS2 SPCS3 SPECC1L SPR SPTAN1 SPTBN1 SPTLC1 SQOR SQSTM1 SRGAP2 SRI SRM SRP14 SRP54 SRP68 SRP72 SRPRA SRPRB SRRM2 SRRT SRSF1 SRSF10 SRSF3 SRSF6 SRSF7 SSB SSBP1 SSR1 SSR3 SSR4 SSRP1 STAM STAT1 STAT2 STAT3 STAT6 STAU1 STING1 STIP1 STK24 STMN1 STOML2 STRAP STT3A STT3B STUB1 STX12 STX7 STXBP1 SUB1 SUCLA2 SUCLG1 SUCLG2 SUGT1 SUMO1 SUN2 SUPT16H SURF4 SYNCRIP TAF15 TAGLN TAGLN2 TALDO1 TAP1 TAP2 TAPBP TARDBP TARS1 TAX1BP3 TBC1D2 TBCA TBCB TBCD TBCE TBL2 TCEA1 TCERG1 TCP1 TECR TES TFAM TFG TFRC TGFB1I1 TGM2 TGOLN2 THBS1 THRAP3 THY1 TIGAR TIMM44 TIMM50 TIPRL TJP1 TJP2 TKT TLN1 TM9SF2 TM9SF3 TM9SF4 TMCO1 TMED10 TMED2 TMED9 TMEM165 TMEM33 TMEM43 TMOD3 TMPO TMX1 TMX3 TMX4 TNPO1 TNPO3 TNS1 TNS3 TOM1 TOMM22 TOMM34 TOMM70 TOP1 TOP2A TOP2B TOR1AIP1 TOR4A TP53BP1 TPD52L2 TPI1 TPM1 TPM3 TPM4 TPP1 TPP2 TPR TPT1 TRA2B TRAP1 TRIM21 TRIM25 TRIM28 TRIO TRIOBP TRIP12 TRIP6 TRMT112 TSG101 TSLIG3B TSN TSPO TUBA1C TUBA4A TUBB TUBB2A TUBB3 TUBB4B TUBB6 TUBB8 TUBGCP2 TUFM TWF1 TWF2 TXN TXNDC12 TXNDC17 TXNDC5 TXNIP TXNL1 TXNRD1 U2AF2 U2SURP UACA UAP1 UBA1 UBA2 UBA3 UBA6 UBAP2L UBE2I UBE2K UBE2L3 UBE2L6 UBE2M UBQLN1 UBQLN2 UBR4 UBXN1 UBXN4 UCHL1 UCHL3 UFD1 UGDH UGGT1 UGP2 UHRF1 UMPS UNC45A UPF1 UQCR10 UQCRB UQCRC1 UQCRC2 UQCRH UROD USO1 USP10 USP14 USP5 USP7 USP9X UTRN VAC14 VAPA VAPB VARS1 VASP VAT1 VBP1 VCL VCP VDAC1 VDAC2 VDAC3 VIM VPS18 VPS26A VPS28 VPS29 VPS35 VPS37B VPS45 VPS4B VTA1 WARS1 WASF2 WASHC4 WASHC5 WDFY1 WDR1 WDR82 WTAP XPNPEP1 XPO1 XPO7 XPOT XRCC1 XRCC5 XRCC6 XRN2 YAP1 YARS1 YARS2 YBX1 YES1 YKT6 YTHDF3 YWHAB YWHAE YWHAG YWHAH YWHAQ YWHAZ ZC3H4 ZC3HAV1 ZMPSTE24 ZNF185 ZW10 ZYX

Column: MB-013-C6MB00701E-s002.xlsx-S3-Gene_names
Caption: Click here for additional data file
Genes (1774): AARS1 ABCD3 ABCE1 ABCF1 ABCF2 ABHD12 ABRACL ACAA1 ACAA2 ACAD9 ACADVL ACAT1 ACAT2 ACBD3 ACIN1 ACLY ACO2 ACOT2 ACOT7 ACOT9 ACSL3 ACSL4 ACTBL2 ACTG1 ACTL6A ACTN1 ACTN4 ACTR1A ACTR1B ACTR2 ACTR3 ADAM9 ADAR ADD1 ADH5 ADK ADPRS ADRM1 ADSL ADSS2 AFAP1 AFDN AGFG1 AGPS AGRN AHCY AHNAK AHNAK2 AHSA1 AIMP1 AIMP2 AK1 AK2 AK3 AK4 AKAP12 AKR1A1 AKR1B1 AKR7A2 AKT1 ALCAM ALDH18A1 ALDH1A3 ALDH1B1 ALDH7A1 ALDH9A1 ALDOA ALDOC ALYREF AMPD2 ANKFY1 ANKRD13A ANO6 ANP32A ANP32B ANP32E ANXA1 ANXA11 ANXA3 ANXA4 ANXA5 ANXA6 ANXA7 AP1B1 AP1G1 AP1M1 AP1S1 AP2A1 AP2A2 AP2B1 AP2M1 AP3B1 AP3D1 AP3M1 AP3S1 APEH APEX1 API5 APMAP APOL2 APP ARCN1 ARF4 ARF5 ARF6 ARFGAP1 ARHGAP1 ARHGAP17 ARHGAP18 ARHGAP29 ARHGDIA ARHGEF1 ARHGEF2 ARHGEF7 ARL1 ARL3 ARL6IP5 ARL8A ARPC1A ARPC1B ARPC2 ARPC3 ARPC4 ARPC5 ARPC5L ASAP2 ASNS ASPH ATAD3A ATIC ATL3 ATP13A1 ATP1A1 ATP1B1 ATP1B3 ATP2A2 ATP2B4 ATP5F1A ATP5F1B ATP5F1C ATP5F1D ATP5MG ATP5PB ATP5PD ATP5PF ATP5PO ATP6V0A1 ATP6V0D1 ATP6V1A ATP6V1B2 ATP6V1D ATP6V1E1 ATP6V1G1 ATP6V1H ATXN10 ATXN2 ATXN2L AXL B2M BAG2 BAG3 BANF1 BASP1 BAX BAZ1B BCAP29 BCAP31 BCAT1 BCL2L13 BCLAF1 BID BIN1 BLVRA BLVRB BSG BTF3 BTF3L4 BUB3 BYSL BZW1 C1QBP CAB39 CACYBP CAD CALD1 CALR CALU CAMK2D CAMK2G CAND1 CANX CAP1 CAPN1 CAPN2 CAPNS1 CAPRIN1 CAPZA1 CAPZA2 CAPZB CARM1 CARS1 CAST CAT CAV1 CAVIN1 CBFB CBR1 CBR3 CBX3 CBX5 CCAR1 CCAR2 CCDC124 CCDC22 CCDC47 CCDC9B CCT2 CCT3 CCT4 CCT5 CCT6A CCT7 CCT8 CD109 CD151 CD2AP CD44 CD59 CD63 CD81 CD82 CD9 CDC37 CDC42 CDC73 CDCP1 CDH2 CDK1 CDK2 CDK5RAP3 CDV3 CEP170 CERS2 CFL1 CFL2 CHCHD3 CHD4 CHMP4B CHORDC1 CHTOP CIAO2B CIRBP CISD1 CISD2 CKAP4 CKAP5 CLASP1 CLGN CLIC1 CLIC4 CLINT1 CLIP1 CLIP2 CLPTM1 CLPTM1L CLTA CLTC CMPK1 CNBP CNDP2 CNIH4 CNN2 CNN3 CNOT1 CNOT12 CNP CNPY2 COASY COL8A1 COLGALT1 COMT COPA COPB1 COPB2 COPE COPG1 COPS2 COPS3 COPS4 COPS7B COPS8 COPZ1 CORO1B CORO1C CORO2B COTL1 COX4I1 COX5A COX6B1 COX6C COXFA4 CPNE1 CPNE3 CPOX CPT1A CRK CRKL CROCC CRTAP CRYZ CS CSDE1 CSE1L CSK CSNK2A1 CSNK2A2 CSNK2B CSRP1 CSTB CTBP1 CTBP2 CTNNA1 CTNNB1 CTNND1 CTPS1 CTSA CTSB CTSC CTSD CTTN CUL1 CUL2 CUL3 CUL4A CUL4B CUTA CYB5B CYB5R3 CYC1 CYCS CYFIP1 CYP51A1 CYRIB DAB2 DAD1 DAP3 DARS2 DAZAP1 DBN1 DBNL DCBLD2 DCTN2 DCTN4 DDAH1 DDB1 DDOST DDRGK1 DDX1 DDX17 DDX21 DDX39B DDX42 DDX5 DDX6 DECR1 DEGS1 DEK DENR DHCR7 DHFR DHX15 DHX36 DHX9 DIAPH1 DKC1 DLD DLG1 DLST DNAJA1 DNAJA2 DNAJB1 DNAJB11 DNAJB12 DNAJC10 DNAJC13 DNAJC8 DNAJC9 DNM1L DNM2 DNMBP DNMT1 DNPEP DOCK7 DPM1 DPP3 DPP7 DPY30 DPYSL2 DPYSL3 DRAP1 DRG1 DSG2 DSP DST DSTN DTX3L DTYMK DUSP3 DUT DYNC1H1 DYNC1I2 DYNC1LI1 DYNC1LI2 DYNLL1 DYSF ECE1 ECH1 ECHDC1 ECHS1 ECI1 ECI2 ECPAS EDC4 EDF1 EEA1 EEF1B2 EEF1D EEF1G EEF2 EFHD2 EFTUD2 EGFR EHD1 EHD2 EHD4 EIF1 EIF2A EIF2AK2 EIF2S1 EIF2S2 EIF3A EIF3B EIF3D EIF3E EIF3F EIF3G EIF3H EIF3I EIF3L EIF3M EIF4A1 EIF4A2 EIF4A3 EIF4B EIF4E EIF4G1 EIF4G2 EIF4H EIF5 EIF5A EIF5B EIF6 ELAVL1 ELOB ELOC ELOVL1 EMC1 EMD ENAH ENDOD1 ENO1 ENO2 EPB41L2 EPB41L3 EPHA2 EPHX1 EPN1 EPRS1 EPS15L1 ERAP1 ERBIN ERGIC1 ERH ERLIN1 ERLIN2 ERO1A ERP29 ERP44 ESD ESYT1 ESYT2 ETF1 ETFA ETFB ETHE1 EWSR1 EXOC4 EXOC7 EZR F3 FABP5 FAF2 FAM120A FAM50A FARSA FARSB FASN FBLIM1 FDPS FEN1 FERMT2 FGF2 FH FHL2 FIP1L1 FIS1 FKBP10 FKBP15 FKBP1A FKBP2 FKBP3 FKBP4 FLII FLNA FLNB FLNC FLOT1 FLOT2 FMR1 FN1 FNTA FRMD6 FRYL FSCN1 FSTL1 FTH1 FUBP1 FUBP3 FUS FXR1 G3BP1 G3BP2 G6PD GAA GAK GALE GALNT2 GALNT7 GANAB GAPDH GART GATD3 GBA1 GBE1 GBF1 GBP1 GCN1 GDI1 GDI2 GET3 GFPT1 GGH GIGYF2 GIPC1 GJA1 GLB1 GLG1 GLIPR2 GLO1 GLOD4 GLRX3 GLS GLTP GMFB GMPPA GMPS GNA11 GNA13 GNAI1 GNAI2 GNAI3 GNAQ GNAS GNB1 GNB2 GNG12 GNPDA1 GNPNAT1 GNS GOLGB1 GOLPH3 GOLT1B GORASP2 GOSR2 GOT1 GOT2 GPC1 GPD2 GPI GPS1 GRHPR GRPEL1 GRSF1 GSDME GSK3B GSN GSPT1 GSR GSTK1 GSTM3 GSTO1 GSTP1 GTF2I GUK1 GYS1 H1-10 H1-5 H3C1 H4C1 HACD3 HACL2 HADH HADHA HADHB HARS1 HDAC2 HDGF HDGFL2 HDLBP HEBP1 HEBP2 HECTD1 HELZ2 HERC4 HEXB HGS HIBADH HINT1 HINT2 HK1 HK2 HLA-A HLA-B HLA-C HLA-F HLA-G HM13 HMBS HMGA1 HMGA2 HMGB1 HMGB2 HMGB3 HMGN3 HMOX2 HNRNPA0 HNRNPA2B1 HNRNPA3 HNRNPAB HNRNPC HNRNPD HNRNPDL HNRNPF HNRNPH1 HNRNPH2 HNRNPH3 HNRNPK HNRNPL HNRNPLL HNRNPM HNRNPR HNRNPU HNRNPUL1 HNRNPUL2 HOOK3 HP1BP3 HPCAL1 HPRT1 HRAS HSD17B10 HSD17B12 HSD17B4 HSP90AA1 HSP90AB1 HSP90B1 HSPA1A HSPA4 HSPA5 HSPA8 HSPA9 HSPB1 HSPD1 HSPE1 HSPH1 HTRA1 HUWE1 HYOU1 IARS1 IARS2 IDE IDH1 IDH2 IDH3A IFI16 IFI35 IFIH1 IFIT1 IFIT2 IFIT3 IFIT5 IFITM3 IGF2BP2 IGF2BP3 IGF2R IGFBP7 IKBIP IKBKB ILF2 ILF3 ILK IMMT IMPA1 IMPDH2 INF2 IPO4 IPO5 IPO7 IPO9 IQGAP1 IQGAP3 IRF2BPL ISG15 ISG20 ITGA2 ITGA3 ITGA5 ITGAV ITGB1 ITGB5 ITPR3 ITPRIP JPT1 KANK2 KARS1 KATNAL2 KCMF1 KDSR KGD4 KHDRBS1 KHSRP KIF11 KIF23 KIF2A KIF5B KIFBP KLC1 KPNA1 KPNA2 KPNA3 KPNA4 KPNB1 KRT18 KRT2 KTN1 LACTB LAMB1 LAMC1 LAMP1 LAMP2 LANCL1 LAP3 LARP1 LARS1 LASP1 LBR LDHA LDHB LEMD2 LEPROT LETM1 LGALS1 LGALS3 LGALS3BP LIMA1 LIMCH1 LIMS1 LIPA LMAN1 LMAN2 LMF2 LMNA LMNB1 LMNB2 LMO7 LNPEP LONP1 LOX LOXL2 LPCAT2 LPP LRP1 LRPAP1 LRPPRC LRRC47 LRRC59 LRRFIP1 LSM2 LSS LTA4H LUC7L2 LUZP1 LYPLA2 M6PR MACF1 MACROD1 MACROH2A1 MAGED2 MAGOH MAN2A1 MANF MAP1B MAP1S MAP2K1 MAP2K2 MAP4 MAP7D1 MAPK1 MAPRE1 MARCKS MAT2A MATR3 MAVS MBNL1 MBOAT7 MCFD2 MCM2 MCM4 MCM6 MCM7 MCTS1 MCU MDH1 MDH2 ME1 ME2 ME3 METAP1 METAP2 MGLL MGST1 MGST3 MIF MINPP1 MKI67 MLEC MME MMP14 MMS19 MOGS MOV10 MPRIP MPST MRC2 MRE11 MRPL1 MRPL24 MRPL39 MRPL4 MRPL44 MRPL49 MRPS27 MRPS31 MRPS34 MRPS9 MSH2 MSH6 MSN MT-ATP6 MT-CO2 MT2A MTAP MTCH2 MTDH MTHFD1 MTHFD1L MTHFD2 MTPN MTREX MTX2 MVP MX1 MX2 MYADM MYBBP1A MYDGF MYEF2 MYG1 MYH10 MYH14 MYH9 MYL6 MYL9 MYLK MYO18A MYO1C MYO1E MYO6 MYO9B MYOF NAA10 NAA15 NACA NAGK NANS NAP1L1 NAPA NARS1 NASP NAXE NCAPD2 NCAPG NCBP1 NCEH1 NCKAP1 NCLN NCSTN NDE1 NDRG1 NDUFA10 NDUFA8 NDUFA9 NDUFAB1 NDUFB10 NDUFB11 NDUFS1 NDUFS2 NDUFS3 NDUFS8 NDUFV1 NDUFV2 NEK7 NEXN NFKB2 NHERF1 NHERF2 NHLRC2 NIBAN1 NIBAN2 NIPSNAP1 NIT2 NME1 NMT1 NMT2 NNT NOLC1 NONO NOP56 NOP58 NPC2 NPEPPS NPLOC4 NPM1 NPTN NQO1 NRBP1 NRP1 NSDHL NSF NSFL1C NSUN2 NT5C2 NT5E NTMT1 NUCB1 NUCB2 NUCLEOLIN NUDC NUDCD1 NUDCD3 NUDT2 NUFIP2 NUMA1 NUP133 NUP155 NUP205 NUP62 NUP85 NUP93 OAS1 OAS2 OAS3 OAT OCIAD1 OGA OGDH OGFR OLA1 OPTN OSBP OSBPL3 OSBPL8 OSTC OSTF1 OTUB1 OXCT1 OXSR1 P3H1 P3H3 P3H4 P4HA1 P4HA2 P4HB PA2G4 PABPC1 PABPC4 PACSIN2 PAFAH1B1 PAFAH1B2 PAICS PAIP1 PAK2 PALLD PALM2AKAP2 PAPSS1 PAPSS2 PARK7 PARP1 PARP14 PARP4 PARP9 PARVA PAWR PBDC1 PCBP1 PCBP2 PCK2 PCMT1 PCNA PCYOX1 PDAP1 PDCD10 PDCD5 PDCD6 PDCD6IP PDHA1 PDHB PDIA3 PDIA4 PDIA6 PDLIM1 PDLIM4 PDLIM5 PDLIM7 PDP1 PDS5A PEA15 PEBP1 PELO PFAS PFDN2 PFDN5 PFKL PFKM PFKP PFN1 PFN2 PGAM1 PGD PGK1 PGLS PGM1 PGM2 PGM3 PGM5 PGRMC1 PGRMC2 PHB1 PHB2 PHF6 PHGDH PHLDA1 PHPT1 PI4K2A PICALM PIN1 PITPNB PITRM1 PKM PKN1 PLAA PLAT PLAUR PLCB3 PLEC PLIN3 PLOD1 PLOD2 PLOD3 PLRG1 PLS3 PLSCR1 PLXNB2 PML PMPCB PNN PNO1 PNP PNPT1 PODXL POFUT1 POGLUT3 POLDIP3 POLR2B POLR2H PON2 PPA1 PPA2 PPFIBP1 PPIA PPIB PPID PPIF PPIH PPM1G PPP1CA PPP1CB PPP1CC PPP1R12A PPP1R13L PPP1R14B PPP1R18 PPP1R7 PPP1R9B PPP2CA PPP2R1A PPP2R2A PPP3CA PPP4R1 PPP5C PPP6R3 PRCP PRDX1 PRDX2 PRDX3 PRDX4 PRDX5 PRDX6 PREP PRKAA1 PRKACA PRKAG1 PRKAR1A PRKAR2A PRKCSH PRKDC PRKRA PRMT1 PRMT5 PRPF19 PRPF4 PRPF40A PRPF8 PRPS1 PRPSAP1 PRRC1 PRRC2C PRXL2A PSAP PSAT1 PSIP1 PSMA1 PSMA2 PSMA3 PSMA4 PSMA5 PSMA6 PSMA7 PSMB1 PSMB2 PSMB3 PSMB4 PSMB5 PSMB6 PSMB7 PSMB8 PSMB9 PSMC1 PSMC2 PSMC3 PSMC4 PSMC5 PSMC6 PSMD1 PSMD10 PSMD11 PSMD12 PSMD13 PSMD14 PSMD2 PSMD3 PSMD4 PSMD6 PSMD7 PSMD8 PSMD9 PSME1 PSME2 PSME3 PSMG1 PSPC1 PTBP1 PTGES3 PTGR1 PTMA PTPA PTPN1 PTPN11 PTPN12 PTRH2 PTTG1IP PUF60 PURA PURB PVR PXDN PXN PYCR1 PYGB PYGL QKI RAB10 RAB11FIP5 RAB14 RAB18 RAB1A RAB1B RAB21 RAB23 RAB2A RAB35 RAB3B RAB3GAP1 RAB3GAP2 RAB5C RAB6A RAB7A RAB8A RACK1 RAD21 RAD23B RAE1 RAI14 RALA RALB RALY RAN RANBP1 RANBP2 RANGAP1 RAP1B RAP1GDS1 RAP2C RAPH1 RARS1 RASA1 RAVER1 RBBP4 RBBP7 RBM14 RBM25 RBM3 RBM39 RBM8A RBMS1 RCC1 RCC2 RCN1 RCN2 RDH11 RDX RECQL REEP5 RELA RER1 RETSAT RFC4 RHOA RHOG RIC8A RIGI RNH1 RNPEP RNPS1 RO60 RPA1 RPA3 RPL10 RPL10A RPL11 RPL12 RPL13 RPL13A RPL14 RPL15 RPL17 RPL18 RPL18A RPL19 RPL21 RPL22 RPL22L1 RPL23 RPL23A RPL24 RPL26L1 RPL27 RPL27A RPL28 RPL29 RPL3 RPL30 RPL31 RPL32 RPL35 RPL35A RPL36 RPL37A RPL38 RPL4 RPL5 RPL6 RPL7 RPL7A RPL8 RPL9 RPLP1 RPLP2 RPN1 RPN2 RPRD1B RPS10 RPS11 RPS12 RPS13 RPS14 RPS15 RPS15A RPS16 RPS18 RPS19 RPS2 RPS20 RPS21 RPS23 RPS24 RPS25 RPS27 RPS28 RPS29 RPS3 RPS3A RPS4X RPS5 RPS6 RPS7 RPS8 RPS9 RPSA RRAS RRAS2 RRBP1 RRM1 RRM2 RRP12 RSU1 RTCA RTCB RTN3 RTN4 RTRAF RUVBL1 RUVBL2 S100A10 S100A11 S100A13 S100A16 S100A6 SACM1L SAE1 SAFB SAMD9L SAMHD1 SAMM50 SAR1A SARNP SBDS SCAMP3 SCARB2 SCCPDH SCFD1 SCP2 SCRN1 SDCBP SDHA SDHB SEC11A SEC13 SEC14L2 SEC22B SEC23A SEC23B SEC23IP SEC24B SEC24C SEC24D SEC31A SEC61B SEC63 SEH1L SEMA7A SERBP1 SERPINB2 SERPINB6 SERPINE1 SERPINH1 SET SF1 SF3A1 SF3A3 SF3B1 SF3B2 SF3B3 SF3B6 SFPQ SFRP1 SFXN1 SFXN3 SGTA SH2D4A SH3BGRL SH3BGRL3 SH3GL1 SH3GLB1 SH3GLB2 SH3KBP1 SHC1 SHFL SHMT2 SKIC8 SKP1 SLC16A3 SLC1A5 SLC25A1 SLC25A10 SLC25A11 SLC25A12 SLC25A24 SLC25A3 SLC25A4 SLC25A5 SLC25A6 SLC29A1 SLC2A1 SLC35B2 SLC38A2 SLC3A2 SLC75A1 SLC7A5 SLFN5 SLIRP SLK SMAD3 SMARCA5 SMARCC1 SMARCC2 SMC1A SMC2 SMC3 SMC4 SMCHD1 SMS SMU1 SND1 SNRNP200 SNRNP70 SNRPA1 SNRPC SNRPD1 SNRPD2 SNRPD3 SNRPE SNRPF SNRPG SNX1 SNX12 SNX2 SNX3 SNX6 SOAT1 SOD2 SORBS3 SP100 SPAG9 SPART SPATS2L SPC24 SPCS2 SPCS3 SPECC1L SPR SPTAN1 SPTBN1 SPTLC1 SQOR SQSTM1 SRGAP2 SRI SRM SRP14 SRP54 SRP68 SRP72 SRPRA SRPRB SRRM2 SRRT SRSF1 SRSF10 SRSF3 SRSF6 SRSF7 SSB SSBP1 SSR1 SSR3 SSR4 SSRP1 STAM STAT1 STAT2 STAT3 STAT6 STAU1 STING1 STIP1 STK24 STMN1 STOML2 STRAP STT3A STT3B STUB1 STX12 STX7 STXBP1 SUB1 SUCLA2 SUCLG1 SUCLG2 SUGT1 SUMO1 SUN2 SUPT16H SURF4 SYNCRIP TAF15 TAGLN TAGLN2 TALDO1 TAP1 TAP2 TAPBP TARDBP TARS1 TAX1BP3 TBC1D2 TBCA TBCB TBCD TBCE TBL2 TCEA1 TCERG1 TCP1 TECR TES TFAM TFG TFRC TGFB1I1 TGM2 TGOLN2 THBS1 THRAP3 THY1 TIGAR TIMM44 TIMM50 TIPRL TJP1 TJP2 TKT TLN1 TM9SF2 TM9SF3 TM9SF4 TMCO1 TMED10 TMED2 TMED9 TMEM165 TMEM33 TMEM43 TMOD3 TMPO TMX1 TMX3 TMX4 TNPO1 TNPO3 TNS1 TNS3 TOM1 TOMM22 TOMM34 TOMM70 TOP1 TOP2A TOP2B TOR1AIP1 TOR4A TP53BP1 TPD52L2 TPI1 TPM1 TPM3 TPM4 TPP1 TPP2 TPR TPT1 TRA2B TRAP1 TRIM21 TRIM25 TRIM28 TRIO TRIOBP TRIP12 TRIP6 TRMT112 TSG101 TSLIG3B TSN TSPO TUBA1C TUBA4A TUBB TUBB2A TUBB3 TUBB4B TUBB6 TUBB8 TUBGCP2 TUFM TWF1 TWF2 TXN TXNDC12 TXNDC17 TXNDC5 TXNIP TXNL1 TXNRD1 U2AF2 U2SURP UACA UAP1 UBA1 UBA2 UBA3 UBA6 UBAP2L UBE2I UBE2K UBE2L3 UBE2L6 UBE2M UBQLN1 UBQLN2 UBR4 UBXN1 UBXN4 UCHL1 UCHL3 UFD1 UGDH UGGT1 UGP2 UHRF1 UMPS UNC45A UPF1 UQCR10 UQCRB UQCRC1 UQCRC2 UQCRH UROD USO1 USP10 USP14 USP5 USP7 USP9X UTRN VAC14 VAPA VAPB VARS1 VASP VAT1 VBP1 VCL VCP VDAC1 VDAC2 VDAC3 VIM VPS18 VPS26A VPS28 VPS29 VPS35 VPS37B VPS45 VPS4B VTA1 WARS1 WASF2 WASHC4 WASHC5 WDFY1 WDR1 WDR82 WTAP XPNPEP1 XPO1 XPO7 XPOT XRCC1 XRCC5 XRCC6 XRN2 YAP1 YARS1 YARS2 YBX1 YBX3 YES1 YKT6 YTHDF3 YWHAB YWHAE YWHAG YWHAH YWHAQ YWHAZ ZC3H4 ZC3HAV1 ZMPSTE24 ZNF185 ZW10 ZYX
